Source: Rummagene, which extracts columns of genes from supplementary tables. Genes are given as human symbols even where the study used another organism, and not in the table's order.

Genes (6): KIAA0319, ATP13A4, CNTNAP2, SETX, CNTNAP1, FOXP1
Column: 1866-1955-5-29.nxml--Genes
Caption: In two participants, we did not identify any reportable findings. Table 4 and Table **5**  Summary of most highly prioritized variants in each study participantaATP13A4KIAA0319No reportable findingsCNTNAP2CNTNAP1FOXP1SETX

Paper: PMC3851280
